Paper: PMC7028950
Gene lists read by software from the paper's tables and supplementary files (Rummagene). Names were converted to human gene symbols, whatever the organism studied; row order is not kept.

Column: 41598_2020_59839_MOESM1_ESM.xlsx-Table_S5-Unnamed_5
Caption: ovine autosomes according to the three tests assayed. After normalization 974 SNPs (Supplementary Table **S1**)  Supplementary Dataset 1
Genes (353): ABLIM1 ACAP3 ACSS3 ACTR1A ACVR1C ADAMTS3 ADAMTS4 ADCY3 ADCY6 ADGRV1 AFM AFP AFTPH AGRP AKAP13 ALB ALPK3 ANKRD17 ANKRD44 APBB3 APOA2 APOB ARHGAP30 ARK2C ARL3 ARL6 ARL6IP6 ASAH1 ASPSCR1 ATP5F1B ATP6V0D1 ATP6V1C2 B3GALT6 B4GALT3 B4GALT6 BABAM2 BAZ2A BLM BOD1L1 BPIFB2 BTG3 C11orf97 C1QTNF12 C21orf91 C2orf80 CACNA2D1 CACNB3 CAND1 CASP6 CAV1 CCDC122 CCDC178 CCNT1 CCSER2 CD14 CETN3 CFAP100 CFAP126 CFAP69 CIB1 CIRSR CIT CLVS2 CNTNAP5 COG7 COX18 CPS1 CPTP CSRNP3 CTCF CTNND2 CTSB CUEDC2 CWF19L2 CXCL1 CXCL6 CXCL8 CYB5R3 CYP17A1 CYRIA DBNDD2 DDI1 DDO DDX23 DEDD DENND1B DND1 DNMT3B DRC2 DTX4 DUS1L DVL1 ELF2 ELL2 ELP2 ENOX1 ERMP1 ETAA1 EYA4 F11R FANCL FASN FCER1G FCGR2B FCGR3A FCRLA FCRLB FES FGF5 FGL1 FHIP2A FHOD3 FKBP11 FMNL2 FOSL2 FOXS1 FRRS1 FSHR FSIP1 FURIN GALNT13 GATA4 GBA3 GBF1 GC GEN1 GINM1 GJB4 GJB5 GLIS3 GLS2 GNAT3 GPA33 GPBP1 GPD2 GPR155 GPR176 GPS1 GTF2F2 HARS1 HARS2 HBEGF HCK HDAC9 HDDC3 HSD11B2 HSPA6 HUS1 IDH1 IK INTS11 IQGAP1 IRF6 IRX4 KANSL2 KATNA1 KCNF1 KCNJ3 KCNV2 KLHDC9 KLHL25 KLHL29 KMT2D KYNU LATS1 LDAH LDLRAD4 LIN7A LMBR1L LOXHD1 LRFN5 LRRC36 LRRC45 LYSMD3 MAEL MAMDC2 MAML3 MAN2A2 MATN4 MBD2 MBLAC2 MC2R MC5R MCUB MET MGARP MGST2 MIMS1 MIP MKLN1 MLANA MOCOS MPZ MSGN1 MTUS2 MYF5 MYF6 NAA15 NCOA1 NDUFA2 NDUFS2 NEBL NECTIN4 NEIL2 NFAM1 NFKB2 NGRN NIT1 NMB NOCT NOL10 NOL4 NPTX1 NR1I3 NR4A2 NUFIP1 NUP43 ODR4 OMA1 OTOGL PALMD PCDHA11 PCDHA5 PCDHB1 PCM1 PCMT1 PCNX1 PCP4L1 PDC PDGFD PDIA6 PDRG1 PIEZO2 PIGT PIKFYVE PIWIL4 PLA2G12A PLEKHG1 PLXNA4 POLDIP3 POLR1F PPBP PPFIA2 PRC1 PRKAB1 PRKAG1 PRKCB PRPF40A PRPS1L1 PSD PTH2R PTPRM PTPRQ PTRHD1 PUSL1 RAB28 RAB33B RAB3GAP1 RAC3 RALA RASSF6 RBMS2 RBPJL RCCD1 RDH14 RERGL RFESD RHEBL1 RHOBTB3 RIOX2 RIPOR1 RND1 RNMT RPRM RPTOR RRP7A SCNN1B SCRN3 SDC4 SDF4 SDHC SEC11A SERHL2 SETD7 SFXN2 SH3GL2 SIGLEC15 SIPA1L1 SLC14A1 SLC14A2 SLC22A16 SLC28A1 SLC2A12 SLC35A4 SLC39A6 SLC4A10 SLC4A9 SLC68A1 SLPI SMARCA2 SMC6 SNX13 SPATA9 SPIDR SPRYD4 SRA1 ST8SIA5 STEAP2 STXBP5 SUFU SUN5 SVIL SYS1 SYT14 TACSTD2 TANC1 TBPL1 TCF21 TFEC THBS1 TLN2 TMCO6 TMEM196 TNFRSF4 TOMM40L TP53TG5 TPPP3 TRIM8 TRIQK TRUB1 TTLL10 TTLL9 TTR TUBA1B TXNRD3 UBE2J2 UNC45A USP21 UTP25 UTRN VLDLR VRK2 WBP1L WDR73 WDSUB1 WNT1 XKR7 YAE1 ZDHHC1 ZMAT2 ZNF592 ZRANB3 ZSCAN2

Column: 41598_2020_59839_MOESM1_ESM.xlsx-Table_S5-Unnamed_9
Caption: ovine autosomes according to the three tests assayed. After normalization 974 SNPs (Supplementary Table **S1**)  Supplementary Dataset 1
Genes (399): ABLIM1 ACAP3 ACSS3 ACTR1A ACVR1C ADAMTS3 ADAMTS4 ADCY3 ADCY6 ADGRV1 AFM AFP AFTPH AGRP ALB ALPK3 ANKRD17 ANKRD44 APBB3 APOA2 APOB ARHGAP30 ARK2C ARL3 ARL6 ARL6IP6 ASAH1 ATP5F1B ATP6V0D1 ATP6V1C2 B3GALT6 B4GALT3 B4GALT6 BABAM2 BAZ2A BLM BOD1L1 BPIFB2 BTF3 BTG3 C1QTNF12 CACNA2D1 CACNB3 CAND1 CAPZA2 CASP6 CAV1 CCDC122 CCDC178 CCDC57 CCM2L CCNT1 CCSER2 CD14 CD46 CENPO CENPX CETN3 CFAP100 CFAP126 CFAP36 CFAP69 CFI CHD2 CIB1 CIRSR CIT CLVS2 CNTNAP5 COG7 COMMD7 COX18 CPS1 CPTP CRYGB CSRNP3 CTCF CTNND2 CTSB CUEDC2 CWF19L2 CXADR CXCL2 CXCL5 CXCL8 CYB5R3 CYP17A1 CYRIA DBNDD2 DCXR DDI1 DDO DDX23 DEDD DND1 DNMT3B DRC2 DTX4 DUS1L DUSP15 DVL1 EIF4EBP3 ELF2 ELL2 ELP2 ENOX1 ERMP1 ETAA1 EYA4 F11R FANCL FASN FCER1G FCGR2A FCGR2B FCGR3A FCRLA FCRLB FDFT1 FES FGF5 FGL1 FHIP2A FHOD3 FKBP11 FMNL2 FOSL2 FOXS1 FRG1 FRRS1 FSHR FSIP1 FURIN FUT4 GALNT13 GATA4 GBA3 GBF1 GC GDPGP1 GEN1 GINM1 GJB4 GJB5 GLS2 GNAT3 GON7 GPA33 GPALPP1 GPBP1 GPD2 GPR155 GPR176 GPS1 GTF2F2 GTPBP10 HARS1 HARS2 HBEGF HCK HDAC9 HDDC3 HSD11B2 HSPA6 HUS1 IDH1 IK INTS11 IQGAP1 IRF6 IRX4 ITLN2 KANSL2 KATNA1 KCNF1 KCNJ3 KCNV2 KLHDC9 KLHL25 KLHL29 KMT2D KRTAP13-1 KYNU LACC1 LATS1 LDAH LDLRAD4 LIN7A LMBR1L LRFN5 LRP11 LRRC36 LRRC45 LYSMD3 MAEL MAMDC2 MAML3 MAN2A2 MATN4 MBD2 MBLAC2 MC2R MC5R MCUB MET MGARP MGST2 MIMS1 MIP MKLN1 MLANA MOCOS MPZ MSGN1 MTUS2 MYF5 MYF6 NAA15 NCOA1 NDUFA2 NDUFS2 NEBL NECTIN4 NEIL2 NFAM1 NFKB2 NGRN NIT1 NMB NOCT NOL10 NOL4 NPFFR2 NPM1 NPTX1 NR1I3 NR4A2 NT5C1B NUFIP1 NUP43 ODR4 OMA1 OTOGL PALMD PCDHA11 PCDHA5 PCDHB1 PCM1 PCMT1 PCNX1 PCP4L1 PDC PDCD5 PDGFD PDIA6 PDRG1 PF4 PFDN2 PIEZO2 PIGT PIKFYVE PIWIL4 PLA2G12A PLEKHG1 PLXNA4 POLDIP3 POLR1F PPBP PPFIA2 PPOX PRC1 PRDM8 PRIM1 PRKAB1 PRKAG1 PRKCB PRPF40A PRPS1L1 PTH2R PTPRM PTPRQ PTRHD1 PUSL1 RAB28 RAB33B RAB3GAP1 RAC3 RALA RASSF6 RBMS2 RBPJL RCCD1 RCN1 RDH14 RERGL RFESD RFNG RHEBL1 RHOBTB3 RIOX2 RIPOR1 RND1 RNMT RPRM RPS14 RPTOR RRP7A SCNN1B SCNN1D SCRN3 SDC4 SDF4 SDHC SEC11A SERHL2 SERTAD2 SETD7 SFXN2 SH3GL2 SIGLEC15 SIPA1L1 SLC14A1 SLC14A2 SLC22A16 SLC28A1 SLC2A12 SLC35A4 SLC39A6 SLC4A10 SLC4A9 SLC68A1 SLPI SMARCA2 SMC5 SMC6 SNRNP27 SP9 SPATA9 SPIDR SPINT3 SPRYD4 SRA1 ST8SIA5 STEAP1 STEAP2 STXBP5 SUFU SUN5 SYS1 SYT14 TACSTD2 TANC1 TBPL1 TCF21 TFEC THBS1 TLN2 TMCO6 TMEM196 TNFRSF18 TNFRSF4 TOMM40L TP53TG5 TPPP3 TRIM8 TRIQK TRUB1 TSTD1 TTLL10 TTLL9 TTR TUBA1B TXNRD3 UBE2E2 UBE2J2 UFC1 UNC45A UROC1 USF1 USP21 UTP25 UTRN VLDLR VPS33B VRK2 WBP1L WDR73 WDSUB1 WNT1 WNT10B XKR7 YAE1 ZDHHC1 ZMAT2 ZNF438 ZNF592 ZRANB2 ZRANB3 ZSCAN2

Column: 41598_2020_Article_59839.nxml--Gene
Caption: genes involved in the definition of these three functional clusters is given in Table **3**  Description of the sheep genes included in the three functional clusters displaying enrichment score higher than 1.3nameALBGCAFPAFMMC2RCIB1MC5RCAV1LDLRAD4LRP11CFIVLDLR
Genes (12): AFM AFP ALB CAV1 CFI CIB1 GC LDLRAD4 LRP11 MC2R MC5R VLDLR
